Source: Rummagene, which extracts columns of genes from supplementary tables. Genes are given as human symbols even where the study used another organism, and not in the table's order.

Genes (10): CCR7, CD79A, CSNK1A1, FCGR1A, GRAP2, LCK, MAP2K4, POLR2E, RIPK1, TLR4
Column: 12864_2023_Article_9163.nxml--MCC
Caption: feature were performed to calculate the top 10 ranking mRNAs respectively (Fig.6b, c, Table **3**)  The top 15 hub mRNAs in the PPI network ranked by Degree and MCCGene nameLCKCCR7TLR4CD79APOLR2EMAP2K4FCGR1ARIPK1GRAP2ADRBK1

Genes (10): CCR7, CD79A, FCGR1A, GRAP2, GRK2, LCK, MAP2K4, POLR2E, RIPK1, TLR4
Column: 12864_2023_Article_9163.nxml--Unnamed_5

Paper: PMC9906963
